Gene lists read by software from the paper's tables and supplementary files (Rummagene). Names were converted to human gene symbols, whatever the organism studied; row order is not kept.

Genes (7): IL15 IL18 IL1B IL2 IL27 IL6 IL7
Column: v1.xml-Table_1-Cytokine

Paper: PMC3057210
